Source: Rummagene, which extracts columns of genes from supplementary tables. Genes are given as human symbols even where the study used another organism, and not in the table's order.

Genes (5): ADAMTSL2, ANKRD34C, APCDD1, CST3, IRS1
Column: v1.xml-Table_3-Cluster_1_Cilium_Microtubule

Genes (19): AKAP14, APOBEC4, CAPSL, CCDC33, CDHR3, CDHR4, CFAP45, CIBAR2, CNGA4, DNAI1, GSTA3, IGFBP7, KCNE1, KNCN, LRRC10B, LRRC18, MAOB, MORN5, MS4A8
Column: v1.xml-Table_3-Cluster_2_Con_t_Cell_cycle_DNA_metabolicprocesses

Genes (19): CIMAP1B, NXNL2, PGR, RAET1E, ROPN1L, SERPINA6, SERPINI2, SNTN, SPAG8, SRD5A2, STOML3, TPPP3, TRIM55, TTC23L, VWA3A, VWA3B, WDR38, WDR49, ZMYND10
Column: v1.xml-Table_3-Unnamed_4

Genes (5): CDC6, CENPN, CKAP2, EXO1, FANCD2
Column: v1.xml-Table_3-Unnamed_6

Paper: PMC4961559
